Paper: PMC12532567
Gene lists read by software from the paper's tables and supplementary files (Rummagene). Names were converted to human gene symbols, whatever the organism studied; row order is not kept.

Column: 41591_2025_3885_MOESM1_ESM.pdf-5-BREAST-specific
Genes (8): ESR1, ARID1A, CDH1, MUC4, ATR, ATM, ABCB1, ABCG2

Column: 41591_2025_3885_MOESM1_ESM.pdf-6-CATHEPSIN_B_L
Genes (8): NRG1, HECTD1, CAVIN1, CAV1, CD274, CD276, CCND1, HSP90AB1

Column: 41591_2025_3885_MOESM1_ESM.pdf-6-Rab5
Genes (8): RABGAP1, TOP1, TACSTD2, SH3GL1, TP53, SLX4, RAD51, SLFN11
